Paper: PMC12414466
Source: Rummagene, which extracts columns of genes from supplementary tables. Genes are given as human symbols even where the study used another organism, and not in the table's order.

Column: vhrm-21-705.nxml-Table_1-Gene
Genes (9): MAF NAT2 NR3C2 PRKCA PROX1 PTGER3 TANC2 TLE1 VEGFA
